Source: Rummagene, which extracts columns of genes from supplementary tables. Genes are given as human symbols even where the study used another organism, and not in the table's order.

Genes (9): WNT3, TRPC3, LHB, NPM2, IGSF1, EIF1AY, LHX9, LEPR, RORA
Column: fnins-14-00774.nxml--Gene_symbol
Caption: those that presented MIA-by-sex interaction effect, a selection of informative genes is listed in **Table 7**  Informative genes presenting significant differential expression between males (Ma) and females (Fe)EIF1AYLHX9LHBTRPC3WNT3IGSF1NPM2RORALEPR

Genes (280): LRRC39, UBD, RELN, CCDC33, GRM4, COL25A1, POU1F1, MID1IP1, FOXJ1, MSX1, FRZB, ZFHX3, CCNI2, TCF7L2, TH, KCNC2, POMC, TUBA8, SCGN, HBB, HES3, ELAPOR1, CPLX1, EVI2A, CHRM2, FAM216B, PKIB, UCMA, CDR2L, CYS1, KLK6, FNDC5, ZIC1, SLC17A6, OPALIN, LDHD, JCAD, ISG15, CXCL12, RORA, KRT5, SLC2A2, WFDC1, GPR153, RLBP1, SEMA7A, AR, CCN2, RASGRF2, CCDC17, TMEM41A, ISM1, LHB, KIF1C, IRF6, LGALS1, RSAD2, PHLDA3, KCNJ16, UPP1, WNT3, COL8A2, ADAMTS9, MAP2K7, CALB1, CLEC2L, DOK7, EIF5A2, LHX9, HS3ST5, CGA, APLNR, C1QTNF1, GSG1, LRTM2, RGS8, SSTR1, SRXN1, NTS, KLHDC8A, VIPR2, KCNIP4, CDR2, CBX3, AIF1, SAMD4A, SPP1, GH1, PTPN3, CCDC136, VWDE, RFLNB, APOD, NEXN, NELL1, CHRNA4, DNAH11, NTSR2, TMSB15A, RCAN2, EPN3, OC90, IRX3, PHACTR2, PAPPA, LCN2, SYNPO2L, AKAP12, SCRT1, TMPRSS3, CRHR2, EPCAM, KCNG4, PLCB4, PAQR6, PLEKHD1, CCDC9B, CASQ2, DLK1, NR4A3, ARC, EPGN, ZDHHC22, WNT5B, SCN1B, AHNAK2, HCN2, ABTB3, RGS16, HYDIN, VAV3, SCNN1B, CACNA1G, NDNF, PTH, CPNE9, EPS8L2, CA5B, EFHD1, S100A1, CHGB, USP43, GPX3, PCP4, LDB3, SLCO1A2, ZNF804A, NEFH, ZIC2, CD74, EGFL7, PCP4L1, NEUROD2, INSM2, TRPC3, SPATA18, DNAH12, CXCL10, TRAK2, IRX1, SYT9, STRIP2, GJB1, NHERF2, PRKCH, MOBP, CDH1, PPP1R1B, IRS4, LEPR, PVALB, DTHD1, MYH2, GPRIN2, GGTA1, ACBD7, MYADML2, PPP1R14A, MBP, OLFM3, KITLG, AK9, GPR88, CHRNA2, ANKRD24, CTSC, DNAI4, EMILIN2, CRTAC1, CAMK2N2, GBP1, KCNH2, SLC24A3, GDA, PLXNA4, ADORA2A, IFI27, ST8SIA6, CROCC2, COL2A1, SLC2A13, CFAP46, PIP4K2A, E2F7, GRID2IP, C1R, ACYP2, PTH1R, THRSP, FRMPD2, MAP4, OAZ3, SYT12, PRSS12, BHLHE22, PDP1, PAIP2B, IGSF1, TMIE, QPCT, CDC50B, VAMP1, DNAH2, TF, HAPLN2, CD247, MAB21L1, FOXP2, ANKRD34C, MYH11, AGTR1, NTNG1, SYNDIG1L, ISOC1, BCAS1, TTR, RASD1, ANLN, MAP3K19, ESYT1, NPM2, CALN1, ADGRV1, LGALS3BP, SKAP1, SPTSSB, C1QL3, CBLN2, KCNH5, IRAG1, FAM163A, TP53INP2, ATP8B4, PKP4, TNNT1, AQP3, SHISAL1, SLITRK6, SLC10A4, CD320, PYURF, MGP, ZFP37, CACNA2D3, PADI2, SCN4B, RAB27A, CEACAM16, PLXDC1, PWWP2B, GRP, IGSF5, PENK, RELL2, DRD2, MPPED1, IGFBP2, PLEKHB1, ALDH1A2, HRH3
Column: Table_1.XLSX-Table_A-Table_A_Extended_list_of_genes_exhibiting_treatment-by-sex_interaction_effect_FDR-adjusted_P-value_0_1
Caption: that exhibited a MIA-by-sex interaction effect at FDR-adjusted P < 0.1 is provided in **Supplementary File S1 Table A**  Click here for additional data file

Genes (134): ALDH1A1, PLXDC1, CHRNA4, SCRT1, IRX3, LOX, ST6GALNAC1, SLC22A2, TP53INP2, NDNF, ACBD7, KCNJ16, FOXJ1, LEPR, JCAD, TRPC3, CTSC, E2F7, NEUROD6, CEMIP, PRKCH, RSAD2, CENPE, SLC13A4, EPGN, IFI6, GPR153, HS3ST5, KCTD14, VWDE, SPATA18, GJB1, MOBP, MPZL2, SLC22A8, BCAS1, MAP2K7, NEXN, EPN3, APLNR, IGF2, GRID2IP, IGSF5, CBX3, MBP, IFITM3, SPTSSB, ANLN, CLEC2L, CCN2, AKAP12, TF, UCMA, CEACAM16, NTS, KLK6, IRX1, GRM4, CHRNA2, ZFHX3, SYNDIG1L, SPP1, EMB, MAB21L1, FAM163A, OAS2, SLITRK6, TCF7L2, PLEKHD1, PKP4, AEBP1, SHISAL1, AQP3, APOD, ISLR, PTPN3, NTNG1, ZFP37, AR, SAMD4A, THRSP, EMILIN2, EVI2A, VIPR2, ZIC1, RGS16, ANKRD34C, HERC5, PHACTR2, TTR, CA5B, PYURF, SLC5A5, AHNAK2, TRAK2, IFITM1, OSR1, ADAMTS9, LHX9, FNDC5, SEMA7A, RELN, CPNE9, OAS1, ARC, PCP4, ANKRD24, PKD2L1, FIBCD1, ISM1, ATP5PD, CDR2L, CRABP2, LDB3, XAF1, HAPLN2, CFB, TNMD, FAM81B, PAQR6, CD2, COL25A1, KIF1C, TNNT1, DLK1, IAPP, CALB1, DNAH12, KRT19, VAMP1, PAIP2B, RGS8, VAV3, IFI44L
Column: Table_1.XLSX-Table_D-Table_D_Extended_list_of_genes_differentially_expressed_FDR-adjusted_P-value_0_1_between_pigs_from_control_CON_relative_to_PRRSV-treated_MPA_gilts
Caption: that exhibited a MIA-by-sex interaction effect at FDR-adjusted P < 0.1 is provided in **Supplementary File S1 Table A**  Click here for additional data file

Genes (146): NUCB2, TTR, WFDC1, ISM1, ZNF804A, SLITRK6, LRRC39, RASD1, USP43, SCNN1B, NPM2, COL25A1, VIPR2, IGSF1, HYDIN, LLGL2, AGTR1, ABTB3, MSX1, IRX3, LCN2, SCRT1, VAV3, PAQR6, ACBD7, GRID2IP, SCGN, RGS8, UPP1, TCF7L2, VWDE, OLFM3, APOLD1, ANKRD24, LHX9, DRC5, CXCL12, POU1F1, CCDC17, AKAP12, HBB, LEPR, PTPN3, DLK1, PAPSS2, NTNG1, GSG1, SLC17A6, SLC10A4, CACNA2D3, PAPPA, CCDC136, EPN3, NEFH, ISOC1, KITLG, ALDH1A2, SP8, TNNT1, SLC24A3, RORA, AQP3, ZDHHC22, GPX3, POMC, CAMK2N2, HRH3, CASQ2, HS3ST5, SPINT2, E2F7, CPNE9, TMEM41A, FNDC5, PCP4, TP53INP2, NEXN, IRX1, TMIE, TBL1X, RGS16, SYT9, MOBP, TRPC3, SCUBE3, EIF1AY, MAP3K19, FBN2, PHACTR2, GBP1, LDB3, RAB27A, IFITM5, ALPL, ESYT1, ZIC1, CHGB, IRF6, PRKCH, IRS4, CDR2L, CHRNA2, FAM163A, AHNAK2, QPCT, MGP, CGA, PDP1, GRP, CACNA1G, CBLN4, NELL1, CDH1, SEMA7A, GH1, VAMP1, GPR153, DNAH12, CBLN2, EPCAM, PLXDC1, MBP, SYNDIG1L, ANKRD34C, ELAPOR1, LHB, CDC50B, FOXJ1, NTS, SPTSSB, TUBA8, FRZB, PYURF, ADORA2A, COL2A1, GNRHR, SPATA18, GRM4, CALB1, EPGN, CEACAM16, CHRNA4, CBX3, WNT3, DRD2, KRT19
Column: Table_1.XLSX-Table_G-Table_G_Extended_list_of_genes_differentially_expressed_FDR-adjusted_P-value_0_1_between_male_Ma_and_female_Fe_pigs
Caption: that exhibited a MIA-by-sex interaction effect at FDR-adjusted P < 0.1 is provided in **Supplementary File S1 Table A**  Click here for additional data file

Paper: PMC7431923
